Paper: PMC9886283 (part 231 of 238)
Gene lists read by software from the paper's tables and supplementary files (Rummagene). Names were converted to human gene symbols, whatever the organism studied; row order is not kept.

Column: Table1.XLSX-target_module_dn_symbol-Unnamed_208
Caption: Click here for additional data file
Genes (2488): A2M AAAS AAK1 AAMP AAR2 AASDHPPT ABCB6 ABCD1 ABCE1 ABCF3 ABCG4 ABL1 ABLIM1 ACACA ACAD10 ACAD8 ACADVL ACAT1 ACAT2 ACLY ACO2 ACOX1 ACP2 ACP6 ACSL3 ACSM3 ACTB ACTN1 ACTR1B ACTR3 ACTR8 ACVRL1 ACYP1 ADA ADAM10 ADAM11 ADAM30 ADAM9 ADAMDEC1 ADAMTS3 ADAMTS6 ADAP2 ADARB2 ADCY3 ADCY8 ADD1 ADD2 ADGRA2 ADGRL4 ADH5 ADI1 ADK ADM ADM2 ADNP ADNP2 ADO ADORA1 ADPRM AEN AFF1 AGA AGBL2 AGFG2 AGK AGPAT2 AGPS AHCY AHCYL1 AHSA1 AIMP2 AKAP10 AKAP17A AKAP5 AKAP7 AKR1A1 AKR1B1 AKT1 ALDH18A1 ALDH1A3 ALDH3A1 ALDOA ALG5 ALOXE3 ALPK3 ALPL AMDHD2 AMIGO2 AMMECR1 AMOT AMPD1 ANAPC13 ANKFY1 ANKRA2 ANKRD17 ANO2 ANO3 ANOS1 ANP32B ANP32E ANXA6 ANXA7 AOC2 AP2S1 AP3B1 AP4E1 APBA2 APBB2 APOE APOL1 APOL6 APOOL APPL2 AQP3 AQP7 ARAP1 ARF1 ARF5 ARF6 ARFGAP2 ARFGAP3 ARFGEF2 ARHGAP1 ARHGAP11A ARHGAP19 ARHGAP33 ARHGEF15 ARHGEF2 ARHGEF5 ARHGEF7 ARID3A ARID4A ARIH2 ARL1 ARL15 ARL4A ARL4D ARL6IP5 ARMC1 ARMC6 ARMCX1 ARMH3 ARNT2 ARPC1B ARPC3 ARPC5 ARPP19 ARPP21 ARSF ASAP2 ASB8 ASB9 ASCC3 ASF1A ASF1B ASIC2 ASIC3 ASNS ASPH ASPSCR1 ASRGL1 ASS1 ASTN2 ATF1 ATF4 ATF5 ATF6B ATG2A ATG4A ATMIN ATOSB ATOX1 ATP11B ATP13A1 ATP13A2 ATP1B1 ATP2B1 ATP5F1A ATP5F1B ATP5F1E ATP5IF1 ATP5MC1 ATP5MC3 ATP5MF ATP5MJ ATP5PD ATP6AP1 ATP6AP2 ATP6V0A1 ATP6V0E2 ATP6V1B2 ATP6V1E1 ATP6V1H ATP8B2 ATP9A ATRNL1 AUNIP AURKA AURKAIP1 AVEN AVPR1A AXL B2M B3GALT2 B3GNT3 B4GALT2 B4GAT1 BABAM1 BACE2 BAG2 BAG5 BAIAP2 BAIAP3 BANF1 BASP1 BATF BBS9 BCAM BCAP31 BCKDK BCL2 BCL7C BECN1 BHLHE40 BICD1 BIRC5 BLCAP BLMH BLTP2 BLVRB BLZF1 BMI1 BMP2 BMPR1A BMS1 BNIP3 BORA BRD2 BRD3 BRD3OS BRD7 BRD8 BRSK2 BST1 BTBD1 BTBD8 BUB3 C10orf95 C11orf24 C11orf68 C14orf132 C1GALT1 C1GALT1C1 C1QBP C1RL C1S C1orf174 C1orf21 C1orf50 C2CD5 C4BPA CA10 CA11 CAAP1 CAB39 CABP1 CACNA1C CACNA1G CACNA1I CACNA2D1 CACNA2D2 CACNB1 CACNG2 CADPS2 CALCRL CALHM2 CALR CAMK1D CAMK2G CAMKK2 CAMKV CAMSAP2 CAND2 CANT1 CAP1 CAPN11 CAPNS1 CAPZA2 CAPZB CARM1 CARTPT CASC3 CASKIN2 CASP5 CAST CAT CBFA2T2 CBLC CBX1 CBX5 CBX6 CBX8 CC2D1A CCDC170 CCDC22 CCDC28A CCDC28B CCDC6 CCDC69 CCDC85B CCDC91 CCKBR CCL22 CCL4 CCN5 CCNA2 CCNB2 CCND1 CCNG1 CCNI CCNT1 CCR4 CCRL2 CCT3 CCT5 CCT6A CCT8 CD19 CD2 CD248 CD27 CD4 CD40 CD44 CD46 CD53 CD58 CD59 CD68 CD79A CD79B CD81 CD82 CD83 CDADC1 CDC123 CDC16 CDC20 CDC25A CDC25B CDC25C CDC27 CDC34 CDC42EP3 CDC42EP4 CDC45 CDC5L CDC73 CDCA3 CDCA4 CDCA8 CDH10 CDH2 CDIPT CDK11A CDK19 CDK2AP1 CDK2AP2 CDK4 CDK5R2 CDK6 CDKAL1 CDKN1A CDKN2B CDKN3 CDON CDR2 CDS2 CEBPG CELF3 CENPC CENPF CENPI CENPM CEP104 CEP131 CEP162 CEP55 CEP63 CEP76 CEP85 CERS4 CETP CFAP44 CFAP45 CFD CFDP1 CGREF1 CHAC1 CHAF1B CHD5 CHERP CHMP2A CHMP4A CHMP7 CHST15 CHST2 CHST3 CHST7 CHSY1 CIAO2B CIC CIRSR CIT CKAP2 CKAP4 CLASRP CLCN2 CLDN4 CLEC16A CLEC5A CLIC1 CLIC2 CLIC4 CLINT1 CLN6 CLPB CLPX CLSTN2 CLSTN3 CLTA CLTB CLTC CLTCL1 CLU CMA1 CMC2 CMPK1 CNOT3 CNOT7 CNOT9 CNPY2 CNTLN COA1 COA3 COA7 COASY COCH COG4 COL4A1 COL5A2 COLGALT1 COLQ COMMD3 COMMD4 COMMD8 COMT COPB1 COPB2 COPG1 COPS3 COPS6 COPZ1 COQ2 COQ9 CORO1A COTL1 COX11 COX15 COX17 COX4I1 COX5A COX5B COX6C COX7A2 COXFA4 CPA3 CPE CPEB3 CPNE1 CPSF7 CRABP1 CRADD CRB1 CRBN CREB3 CREB3L2 CRHR1 CRISP2 CRISPLD2 CRLF1 CRLF3 CRMP1 CRTC1 CRY2 CRYBG2 CRYZ CSDC2 CSDE1 CSE1L CSNK1A1 CST6 CSTB CTBP1 CTCF CTDNEP1 CTNND1 CTSL CTSS CUEDC2 CUL2 CUL4B CUL7 CUL9 CX3CR1 CXADR CXCL10 CXCL6 CXCL8 CXCR6 CXXC4 CYB561 CYBA CYBC1 CYBRD1 CYC1 CYCS CYFIP2 CYP2C18 CYP2D6 CYP39A1 CYP3A5 CYP7B1 CYTH3 CYTH4 DACT1 DAD1 DAG1 DARS2 DAZAP1 DBF4 DBR1 DBT DCAF1 DCAF4 DCAF8 DCBLD2 DCPS DCTN1 DCTN3 DCTN4 DCXR DDB1 DDB2 DDN DDO DDX10 DDX21 DDX25 DDX31 DDX39A DDX46 DDX52 DDX6 DECR1 DEF6 DEK DENND2A DENND4C DEPTOR DERA DGCR2 DGCR8 DGKQ DGUOK DHRS11 DHX15 DHX35 DHX38 DIDO1 DIMT1 DIPK1A DKK1 DLD DLG2 DLG4 DLGAP4 DLGAP5 DLK2 DMAC2L DMPK DMTF1 DNAAF1 DNAH17 DNAI4 DNAJA3 DNAJB2 DNAJB6 DNAJC1 DNAJC17 DNAJC28 DNAJC6 DNAJC8 DNAJC9 DNASE1 DNM1 DNM1L DNMT3A DOC2A DOCK3 DPF2 DPP4 DPYSL3 DRC3 DRG1 DSCC1 DSN1 DTL DTNA DUSP22 DUSP26 DUSP3 DUSP4 DUSP8 DUT DVL2 DYNC1H1 DYNC1I1 DYNLL1 DYNLT1 DYRK1B E2F1 E2F4 E2F8 EBNA1BP2 EBP ECD ECHDC3 ECI2 EDF1 EDIL3 EDRF1 EED EEF1A1 EEF1AKMT3 EEF1E1 EFCAB11 EFCC1 EFHD1 EFR3B EGF EHBP1 EHBP1L1 EHMT2 EI24 EIF1 EIF1AX EIF1B EIF2S2 EIF3E EIF3G EIF3I EIF3J EIF3M EIF4A1 EIF4A3 EIF4B EIF4EBP1 EIF4G3 EIF6 ELAC2 ELAPOR1 ELAVL1 ELAVL2 ELAVL4 ELMO1 ELMO3 ELN ELP4 ELP5 EMC8 EMC9 EML4 EMX2 ENDOG ENO1 ENOPH1 ENOX2 ENTPD1 ENTPD6 ENTREP2 ENY2 EOGT EPAS1 EPB41L2 EPB41L4A EPHA5 EPHB1 EPN3 EPRS1 ERBB2 ERBB4 ERCC3 ERLIN1 ERLIN2 ERO1A ERP29 ETFB EVPL EXD2 EXO1 EXOSC10 EXOSC7 EXOSC8 EXT1 EZH2 EZR F13A1 F8 FABP5 FAHD2A FAM168A FAM216A FAM222B FAM50A FAM53B FANCA FANCG FANCI FARS2 FASTK FAU FBL FBN2 FBXL18 FBXO2 FBXO21 FBXO28 FBXO38 FBXO41 FBXO42 FBXO5 FBXO7 FBXO9 FCER1G FCGR3B FDFT1 FDPS FEN1 FERRY3 FEZ1 FEZF2 FGD6 FGF14 FGF2 FGFR2 FHL1 FHL3 FHL5 FIBP FIRRM FKBP10 FKBP8 FKRP FLII FLOT2 FLT1 FMO1 FN1 FOSL1 FOXD2 FOXG1 FOXM1 FOXN3 FOXP3 FPGS FPR2 FRG1 FRMD4B FRMPD4 FUS FUT1 FUT6 FXR1 FXR2 FXYD6 FXYD7 FZD6 FZD9 G3BP2 G6PC3 GAB1 GABARAPL1 GABARAPL2 GABPA GABPB1 GABRA4 GABRG3 GAD2 GADD45GIP1 GAL3ST1 GAL3ST4 GALE GALNT1 GALNT12 GANAB GATA6 GATB GCA GCAT GCC1 GCFC2 GCH1 GCKR GDAP1L1 GDF15 GDI2 GFUS GGA2 GGH GINS1 GINS2 GIPC1 GIPC2 GIT2 GJA1 GJA5 GLB1 GLI2 GLO1 GLRX3 GLS GLT8D2 GLUD1 GLYAT GMFB GMNN GNAI2 GNAS GNB1 GNB2 GNE GNG10 GNG12 GNL3 GNPDA1 GNPTAB GNS GOLGA4 GOLGA8H GOLPH3L GOLT1B GPATCH2L GPC3 GPC4 GPD1 GPLD1 GPM6A GPM6B GPN1 GPR157 GPR3 GPR37 GPR4 GPR85 GPRASP3 GPRC5B GPS1 GRAMD2B GRB14 GRB7 GREM1 GRIA3 GRIA4 GRIK1 GRIK4 GRIN2C GRK4 GRK6 GRP GRSF1 GRTP1 GRWD1 GSAP GSDMD GSS GSTA3 GSTK1 GSTP1 GSTT2 GTF2H5 GTF3A GTF3C2 GTPBP8 GYG2 GYS1 H1-10 H1-3 H2AC6 H2AJ H2AX H2AZ1 H2AZ2 H2BC11 H2BC12 H3-3B HACD2 HACD3 HAND2 HAPLN2 HARS2 HAT1 HAUS5 HAX1 HCCS HDAC2 HDAC4 HDAC9 HDGFL3 HEATR3 HEMK1 HERC3 HES2 HEXB HGF HIF1A HINFP HINT1 HIPK2 HIRIP3 HIVEP2 HJURP HK1 HK3 HLA-DPB1 HLA-DQB1 HMG20A HMG20B HMGCR HMGCS1 HMGXB4 HMMR HMOX2 HNRNPA1 HNRNPA2B1 HNRNPD HNRNPF HNRNPK HNRNPL HNRNPUL1 HOMER3 HOXA4 HOXA5 HOXA6 HOXA7 HOXC13 HOXC4 HOXC6 HPN HPR HPRT1 HPSE2 HRC HRH3 HS3ST1 HS3ST3A1 HSBP1 HSD11B1 HSD17B10 HSD17B12 HSD17B2 HSD17B8 HSF4 HSP90AA1 HSPA14 HSPA2 HSPA8 HSPA9 HSPB3 HSPB8 HSPD1 HTATSF1 HTR1E HYAL3 IARS2 IBTK ICAM5 ICE1 ICMT ICOSLG IDH1 IDH3B IDS IDUA IFI35 IFNAR1 IFT140 IFT46 IGFBP2 IGFBP4 IGFBP6 IGSF1 IGSF3 IKZF2 IL10RA IL1R2 IL23A IL36RN ILF2 IMP3 IMPA1 IMPA2 IMPDH1 IMPDH2 INO80B INPP5D INPP5E INPP5K INTS11 IQCE IQSEC2 IQSEC3 IRAK3 IREB2 IRF4 IRF6 IRF9 ISOC2 ITCH ITFG1 ITGA2 ITGAM ITGB1BP1 ITGB1BP2 ITGB2 ITGB3BP ITGB7 ITIH2 ITPK1 ITPKA ITSN1 JADE1 JADE2 JAG1 JARID2 JPT1 JTB JUND KARS1 KAT5 KAT7 KATNB1 KATNIP KCNAB1 KCNC1 KCNC4 KCNE4 KCNH6 KCNIP2 KCNJ3 KCNK3 KCNMB1 KCNN3 KCNS3 KCTD13 KCTD2 KCTD7 KDM2A KDM4D KDM5A KDM6A KDM6B KDM8 KDSR KEAP1 KHK KIAA0232 KIAA0319L KIF11 KIF15 KIF1A KIF20A KIF22 KIF23 KIF2C KIF3A KIFBP KIFC1 KIRREL1 KLF11 KLF2 KLHL12 KLHL24 KLHL25 KLHL9 KLK10 KLRF1 KMO KMT5A KNL1 KPNA2 KPNA4 KRT10 KRT17 KRT19 KRT31 KRT32 KRT37 KRT8 KYAT3 LAD1 LAGE3 LAMP1 LAMTOR5 LANCL2 LAPTM4A LAPTM4B LARP4 LASP1 LATS1 LCMT2 LDHA LDHB LGALS2 LGI1 LGMN LILRA3 LILRA5 LILRB1 LIMA1 LIMS2 LIN7A LIPA LMF1 LMNA LMNB2 LMO1 LMO3 LMTK2 LOX LPGAT1 LPIN2 LRBA LRFN3 LRIG2 LRP1 LRP12 LRP1B LRP6 LRRC2 LRRC41 LRRC49 LRRC8B LRRK1 LRRN2 LRRTM4 LSAMP LSM12 LSM2 LSM3 LSM4 LSM5 LSM7 LSS LST1 LTB LTBP3 LUM LXN LY6H LY86 LYRM4 LYVE1 LZTS3 MACO1 MACROD1 MAEA MAGED2 MAGEH1 MAGI2 MAK16 MAN2A1 MAN2B1 MAN2C1 MAP2 MAP2K1 MAP2K2 MAP3K1 MAP3K10 MAP3K11 MAP3K4 MAP3K7 MAP4 MAP4K3 MAPK1 MAPK8 MAPK8IP1 MAPKAPK2 MAPRE3 MARF1 MAST1 MAU2 MAX MBD4 MBOAT7 MBTD1 MC4R MCCC2 MCL1 MCM2 MCM3 MCM3AP MCM9 MCPH1 MCUR1 MDN1 ME1 ME3 MEAK7 MECOM MECP2 MED1 MED12 MED28 MEIS2 MELK MEN1 MEPCE MET METTL22 METTL5 MEX3C MFAP3 MFGE8 MFN1 MFSD6 MGAT3 MGAT4C MGST2 MIA2 MICAL3 MID2 MIER2 MIF MILR1 MINK1 MIOS MIS12 MIS18A MKKS MKNK1 MKRN2 MKS1 MLEC MLH3 MLLT10 MLLT11 MLLT3 MLST8 MMP19 MMP3 MMRN2 MOB1A MON1B MPC2 MPP2 MPPED1 MPZL1 MR1 MRE11 MRFAP1L1 MRM1 MROH7 MRPL11 MRPL12 MRPL19 MRPL20 MRPL23 MRPL3 MRPL33 MRPL34 MRPL39 MRPL48 MRPL58 MRPS11 MRPS12 MRPS15 MRPS16 MRPS2 MRPS28 MRPS33 MRPS34 MRPS35 MRPS7 MSH3 MSH6 MSN MSRB2 MSX1 MT1E MT2A MTCH2 MTERF3 MTF1 MTG1 MTHFD2 MTIF2 MTMR3 MTMR4 MTRR MTSS2 MXD1 MYBPC3 MYCL MYL6B MYNN MYO10 MYO1B MYO1D MYO6 MYOC MYOZ1 MYT1 MZT2A NAAA NAALADL1 NACAD NAGPA NAPG NASP NAV3 NCAM1 NCAPD2 NCAPG NCAPG2 NCBP2 NCF2 NCF4 NCK2 NCKIPSD NCOA3 NCOA4 NCOR2 NDRG4 NDUFA10 NDUFA3 NDUFA5 NDUFA9 NDUFAB1 NDUFB4 NDUFB7 NDUFB8 NDUFC1 NDUFS2 NDUFS6 NDUFS7 NDUFV1 NEB NECAP1 NEFM NEK4 NEK9 NELFB NELFE NEO1 NET1 NEU1 NFASC NFATC1 NFATC2IP NFE2L2 NFIB NFIC NFKB2 NFKBIB NHERF1 NHERF2 NHLRC2 NHP2 NIF3L1 NINJ1 NINL NIPAL2 NIPSNAP1 NIT1 NIT2 NKAIN1 NKIRAS2 NLE1 NLRP3 NLRX1 NMB NMD3 NME4 NME6 NMT1 NNT NOAZFP NOL6 NOL8 NOP16 NOSIP NOTCH1 NPAT NPC2 NPLOC4 NPM1 NPM3 NPTN NPY NPY1R NQO1 NR0B2 NR2E1 NR2F6 NR4A3 NR6A1 NRIP1 NRIP2 NRIP3 NRP1 NSD2 NSFL1C NSG2 NSL1 NSMCE4A NSUN3 NT5DC3 NT5M NTAQ1 NTHL1 NTSR2 NUBPL NUCB2 NUCKS1 NUCLEOLIN NUDC NUDT11 NUDT15 NUDT18 NUP153 NUP188 NUP214 NUP43 NUP54 NUP62 NUPR1 NUSAP1 NXF1 NXPH3 NXT1 NXT2 OBI1 OGG1 OLA1 OLFML3 OMD OPA3 OPN3 OR10H3 ORAI2 ORAI3 ORC6 OSBP2 OSBPL10 OSBPL11 OTUD3 OVOL1 OXA1L OXLD1 P3H4 P4HB PA2G4 PACC1 PAFAH1B1 PAFAH2 PAICS PALS1 PAM PAMR1 PARK7 PARM1 PARN PARP3 PARP8 PCBP4 PCCB PCDH9 PCDHA9 PCDHGC3 PCK1 PCLAF PCM1 PCMT1 PCNA PCSK1 PCYOX1L PCYT2 PDCD4 PDCD6IP PDE3B PDE6B PDGFA PDHA1 PDHB PDLIM2 PDS5B PDSS2 PDYN PDZD7 PDZRN3 PEBP1 PEG10 PERP PEX10 PEX14 PEX26 PEX5L PFAS PFDN4 PFKFB3 PFKL PFKM PFN1 PGAM1 PGGHG PGLYRP4 PGM1 PGM5 PHF10 PHKG1 PHLPP2 PHTF1 PI3 PI4K2A PIAS4 PICK1 PIGC PIGH PIGT PIGV PIK3CA PIK3R4 PIM1 PIN1 PITPNA PKD1 PKM PKMYT1 PKN1 PKNOX2 PLA2G12A PLA2G15 PLA2G4A PLA2G5 PLAA PLAGL1 PLAGL2 PLAT PLCG1 PLCL1 PLEKHA6 PLEKHF2 PLEKHM1 PLIN2 PLK1 PLOD1 PLOD3 PLPP2 PLVAP PMAIP1 PMF1 PMM2 PMPCA PMPCB PMS1 PMVK PNISR PNKP PNPLA4 PNPO PODXL2 POGZ POLA1 POLA2 POLB POLDIP2 POLE POLE2 POLG2 POLQ POLR2C POLR2G POLR2H POLR2I POLR2L POLR3C POLR3D POLR3K POP4 POP5 POPDC3 POU3F2 POU6F1 PPCDC PPFIA2 PPFIBP1 PPIA PPID PPIH PPIL2 PPIP5K1 PPP1CA PPP1CC PPP1R10 PPP1R13L PPP1R15A PPP1R2 PPP1R37 PPP1R3A PPP2CA PPP2CB PPP2R3C PPP2R5E PPP4R1 PPP6R3 PPRC1 PPT2 PPWD1 PRAF2 PRC1 PRCP PRDM10 PRDX1 PRDX2 PRDX3 PRF1 PRICKLE3 PRKAB1 PRKACA PRKAG2 PRKAR1A PRKCI PRKG1 PRKN PRKRA PRMT1 PRMT2 PRMT5 PROM1 PROS1 PRPF19 PRPF39 PRPS1 PRPS2 PRR15L PRR5L PRR7 PRRC1 PRRC2A PRSS12 PRSS16 PRUNE1 PRUNE2 PSD PSIP1 PSMA4 PSMA7 PSMB4 PSMB9 PSMC1 PSMC2 PSMD11 PSMD12 PSMD13 PSMD5 PSMD8 PSMD9 PSME2 PSME3 PSME4 PSMG1 PSMG2 PTBP1 PTBP3 PTCD1 PTCD2 PTCH2 PTDSS1 PTGDS PTGER4 PTGES PTGES3 PTGIR PTK2B PTK7 PTMA PTMS PTOV1 PTPA PTPN11 PTPN2 PTPN21 PTPN9 PTPRB PTPRC PTPRF PTPRH PTPRK PTPRO PTPRU PTTG1 PUF60 PUS1 PUS7 PXDN PXMP4 PYCR1 PYGB PYROXD1 QDPR QPCT QRSL1 QSOX1 QTMAN R3HCC1 R3HDM2 RAB11A RAB11B RAB11FIP1 RAB11FIP5 RAB14 RAB17 RAB32 RAB5IF RABEP1 RABEPK RABGGTB RAC1 RACK1 RAD23A RAD23B RAD51 RAD51AP1 RAD52 RAE1 RAI2 RALY RAN RANBP10 RANBP3 RANBP6 RAP1B RAP1GDS1 RAPGEF2 RAPGEF4 RAPGEF5 RARG RARRES1 RARS1 RASA1 RASAL1 RASIP1 RASL10A RASSF1 RASSF8 RB1 RBBP6 RBL1 RBM23 RBM28 RBM34 RBM39 RBM41 RBMX2 RBPMS RCAN1 RCBTB2 RCC1 RCN2 RDH11 RDH14 RECQL REEP4 REEP5 REL REM1 RERE RERGL RETREG3 RFC2 RFC3 RFNG RFX3 RGS10 RHBDF1 RHBDL1 RHCE RHEB RHOB RHOT2 RIBC2 RIMS3 RIPK4 RIT2 RLIG1 RLN2 RMDN1 RNASEH1 RNASEH2A RNASET2 RND3 RNF111 RNF126 RNF139 RNF19A RNF2 RNF25 RNF31 RNF39 RNF7 RNFT1 RNH1 RNPS1 ROR2 RORC RPA1 RPA3 RPAP2 RPGRIP1L RPH3AL RPIA RPL10A RPL12 RPL15 RPL18 RPL22 RPL23A RPL26L1 RPL27 RPL27A RPL29 RPL31 RPL32 RPL35 RPL35A RPL36AL RPL37 RPL38 RPL4 RPL41 RPL7A RPLP0 RPN1 RPP30 RPP40 RPS12 RPS13 RPS15A RPS16 RPS27 RPS27A RPS29 RPS4Y1 RPS6KA1 RPS6KA2 RPS6KA3 RPS6KA6 RPS8 RPS9 RRM1 RRP1 RRP15 RRP1B RRP7A RRP9 RSAD1 RSPH14 RSRP1 RTCB RTL8A RTN3 RTP4 RTRAF RUBCN RUBCNL RUFY1 RUSC2 RUVBL2 RWDD1 RXYLT1 S100A13 S100A6 S100A8 S100PBP S1PR1 SAC3D1 SACM1L SACS SAFB SALL1 SAP130 SAP18 SAP30 SAP30BP SAR1A SARDH SBF1 SBSPON SCAF11 SCAF8 SCAMP2 SCAMP3 SCARB1 SCARF1 SCG5 SCGB1D2 SCLY SCMH1 SCN3B SCN4A SCN7A SDAD1 SDC1 SDC2 SDF2 SDHC SDR39U1 SEC11A SEC22A SEC23B SEC23IP SEC31B SEC61A1 SEC61G SECISBP2L SEH1L SEL1L SEMA3C SEMA4C SEMA4D SENP7 SERINC3 SERPINB13 SERPING1 SERPINH1 SETBP1 SETD1B SETD3 SEZ6L SF1 SF3A1 SF3A3 SF3B3 SFMBT1 SFPQ SFRP5 SFXN3 SGCE SGCG SGF29 SGSH SGTA SH2D2A SH3BGRL3 SH3PXD2A SHANK2 SHB SHCBP1 SHLD2 SHMT2 SHOC2 SHROOM2 SIAH2 SIGLEC7 SIN3B SIRT4 SIRT5 SIT1 SIVA1 SKIC8 SLAMF8 SLBP SLC11A1 SLC12A6 SLC13A3 SLC16A1 SLC16A2 SLC16A4 SLC16A5 SLC17A5 SLC19A2 SLC1A6 SLC22A17 SLC22A4 SLC22A5 SLC25A1 SLC25A11 SLC25A13 SLC25A37 SLC26A6 SLC28A3 SLC29A1 SLC2A11 SLC2A4RG SLC30A5 SLC31A1 SLC35A2 SLC35A5 SLC35B1 SLC35E2B SLC35F2 SLC38A1 SLC39A1 SLC41A3 SLC48A1 SLC4A7 SLC4A8 SLC5A1 SLC6A12 SLC75A1 SLC7A1 SLC7A5 SLC8A1 SLC8A2 SLC9A2 SLIRP SLIT3 SLITRK2 SLK SMAGP SMARCA4 SMARCB1 SMARCC1 SMCHD1 SMG1 SMNDC1 SMPX SNAPC2 SNAPC5 SND1 SNF8 SNRNP200 SNRNP25 SNRNP40 SNRPA1 SNRPC SNRPD1 SNRPD2 SNRPE SNRPF SNRPG SNU13 SNW1 SNX16 SNX3 SNX6 SNX7 SOD1 SOD3 SORBS3 SORD SORT1 SOX10 SOX18 SOX3 SP1 SP110 SP140 SP140L SPAG9 SPATA7 SPATS2 SPC25 SPCS1 SPDL1 SPG21 SPHK2 SPINT1 SPINT2 SPON2 SPOUT1 SPRING1 SPSB1 SPSB3 SPTAN1 SPTBN1 SPTBN5 SQSTM1 SRGAP2 SRI SRM SRP72 SRPK1 SRPX2 SRRM1 SRSF6 SRSF7 SS18L2 SSNA1 SSR1 SSRP1 SSX7 ST18 ST6GALNAC4 ST8SIA3 STAG1 STAMBP STAR STARD5 STAU1 STEAP1B STEAP4 STK17B STK38 STK4 STMN1 STON1 STRAP STS STT3A STX1A STYK1 STYXL1 SUCLG1 SULT1E1 SUMO1 SUPT16H SUPT7L SUV39H1 SUV39H2 SUZ12 SYNC SYNCRIP SYNGR1 SYNGR3 SYNRG SYT13 SYT5 SZRD1 SZT2 TACC3 TACO1 TAF10 TAF5L TAF9 TAPBPL TATDN2 TBC1D22A TBC1D2B TBC1D4 TBCB TBL2 TBL3 TBR1 TBX3 TBX5 TBXAS1 TCEA1 TCERG1 TCF12 TCN2 TCP1 TCP11L1 TDG TDP1 TEDC2 TEFM TEKT2 TENT5A TEP1 TESK1 TET3 TEX30 TFAM TFB2M TFCP2 TFPI2 TFR2 TGM3 TGOLN2 THAP10 THEMIS2 THNSL1 THOC7 THSD7A THYN1 TIA1 TIAL1 TIE1 TIGAR TIMELESS TIMM10 TIMM17A TIMM50 TIMM8B TIMM9 TIMP1 TIPIN TJAP1 TJP2 TKT TLE2 TLK2 TLN1 TLR3 TLR8 TM6SF1 TM9SF2 TMC5 TMCO6 TMED1 TMED10 TMED2 TMED3 TMED9 TMEFF1 TMEM106C TMEM109 TMEM140 TMEM147 TMEM14A TMEM158 TMEM161A TMEM168 TMEM176A TMEM222 TMEM258 TMEM35A TMEM39A TMEM47 TMEM50A TMEM53 TMEM59L TMEM97 TMX1 TMX2 TMX4 TNFAIP2 TNFAIP8 TNFSF8 TNIP1 TNN TNNT1 TNS2 TOB1 TOM1L1 TOMM20 TOMM22 TOP2A TOP2B TOR1AIP1 TOX TOX4 TP53AIP1 TP53BP1 TP63 TPGS2 TPI1 TPM1 TPST2 TPT1 TPX2 TRANK1 TRAP1 TRAPPC10 TRAPPC12 TRAPPC2L TRAPPC6A TRAT1 TREM2 TRHDE TRIAP1 TRIB2 TRIB3 TRIM13 TRIM23 TRIM28 TRIM29 TRIM32 TRIM5 TRIM62 TRIP12 TRIP6 TRMT112 TRMT13 TRMT2A TRNAU1AP TRPC4 TRPC6 TRPS1 TSC22D2 TSC22D3 TSKU TSPAN15 TSPAN2 TSPAN32 TSPAN4 TSPAN6 TSPAN8 TSPYL4 TSR1 TST TTC17 TTC19 TTC23 TTC38 TTF2 TTI1 TTLL1 TTLL12 TTN TUBB TUBB3 TUBB6 TUBGCP2 TWF2 TXLNA TXNDC15 TXNDC9 TXNRD1 TYK2 TYMS TYROBP U2SURP UBA52 UBE2C UBE2G2 UBE2I UBE2K UBE2L6 UBE2M UBE2S UBE2V2 UBE3C UBR4 UCHL3 UCP3 UFL1 UFM1 UGGT2 UIMC1 ULK1 UNC13A UNC5C UNC93B1 UPB1 UPF1 UQCR10 UQCRC2 UQCRH URM1 UROS USB1 USP1 USP11 USP12 USP16 USP22 USP33 USP46 USP49 UTP20 UTRN VAMP7 VAPA VAPB VAT1 VCL VCP VDAC1 VDAC2 VDAC3 VIL1 VIM VNN1 VPS13A VPS16 VPS35 VPS39 VPS4A VPS51 VPS52 VRK3 VSIG10 VWA5A WAPL WASF2 WASHC4 WASHC5 WDR1 WDR12 WDR25 WDR33 WDR43 WDR62 WFDC1 WIPF1 WIPF2 WIPI1 WIZ WNT6 WSB2 XBP1 XPNPEP3 XPO1 XPO4 XPO6 XPOT XRCC1 XRCC5 YBX1 YBX3 YES1 YIPF5 YIPF6 YKT6 YME1L1 YTHDC1 YTHDF1 YTHDF2 YWHAB ZBBX ZBED1 ZBP1 ZBTB1 ZBTB24 ZBTB3 ZBTB7B ZC2HC1A ZC2HC1C ZC3H11A ZC3H12A ZC3H13 ZC3H15 ZDHHC24 ZDHHC6 ZDHHC7 ZFAND1 ZFAND3 ZFP69B ZKSCAN7 ZMPSTE24 ZNF10 ZNF112 ZNF117 ZNF132 ZNF133 ZNF135 ZNF142 ZNF165 ZNF174 ZNF189 ZNF207 ZNF219 ZNF224 ZNF227 ZNF234 ZNF235 ZNF236 ZNF24 ZNF248 ZNF254 ZNF277 ZNF280D ZNF3 ZNF32 ZNF343 ZNF385D ZNF391 ZNF440 ZNF446 ZNF506 ZNF609 ZNF623 ZNF675 ZNF688 ZNF7 ZNF750 ZNF76 ZNF770 ZNF771 ZNF783 ZNF813 ZNF83 ZNHIT3 ZSWIM8 ZWINT
